Source: Rummagene, which extracts columns of genes from supplementary tables. Genes are given as human symbols even where the study used another organism, and not in the table's order.

Genes (83): MTM1, IGFBP3, CNGB3, NFATC1, MYOT, HLA-A, CRYGS, TNFSF15, MC4R, CLCN1, MMP2, TCAP, MTHFR, CPB2, CDKN2A, AGTR1, MAPK1, ATR, HTT, IDE, COL18A1, MRE11, CREBBP, TNFSF13B, TIMP3, CDH1, LIF, IL18RAP, MAOB, ELOVL4, APOC3, APOE, AHI1, CHDH, HLA-C, PMEL, IL6, IL1B, DES, VEGFA, CRB1, RASSF1, COMT, KRT1, HLA-DRB1, FLG, RAG2, TYMS, ACE, KCNH1, GSTT1, CDH23, ALDH7A1, GJA1, KRT17, IGF2BP2, CCDC40, EN2, HP, MECP2, TBP, ADIPOQ, MAPT, TIMP1, RAB8A, HSPB1, SLC6A3, CASR, TRAF1, TAC3, BUB1B, GJB3, FCGR2B, GCK, HLA-DQA1, ADRB2, MSTN, VDR, EGFR, S100A9, F7, IL1A, PTGS2
Column: 1471-2105-13-156-S4.xlsx-PubMed_Queried_Diseases-Unnamed_16
Caption: Additional file 4Table S1  Click here for file

Genes (84): LTA, MT-ATP6, CRX, SBF2, KRAS, MAPK14, TP53, CHRNA7, MSH2, NPSR1, UGT1A1, COL6A2, BDNF, CYP2C9, CDKN1A, BLM, ACE, AVPR1A, NPPB, BCL3, HFE, CDKN2B, SLC24A5, DRD3, CCHCR1, GAD2, GSTT1, CDH23, NOS3, PEX6, RGS1, SERPINE1, EPYC, MERTK, BGLAP, BRCA2, ERBB2, ISM2, DSP, IL1RN, PTEN, KLK7, DNAL1, ATXN7, PLEKHG4, BACE1, CYP2D6, TGFB1, GSTM1, CCL2, MYCN, OVOL2, USH1C, BBS5, IL6, IL1B, AKT1, SSTR2, MTRR, MBL2, CYP11B2, SCN1B, KCND3, MMP9, IFNG, PPARG, LEP, NR5A1, MAGEA3, EFEMP1, CSRP3, NPM1, TNF, EMD, RUNX1, IL18, CDH3, SLC33A1, SNCA, OSTC, CRP, HLA-DRB1, F3, ADIPOQ
Column: 1471-2105-13-156-S4.xlsx-PubMed_Queried_Diseases-Unnamed_17
Caption: Additional file 4Table S1  Click here for file

Genes (82): PKP1, GUCY2D, IL20, TLR9, GNB3, IL12A, VEGFA, VDR, SERPING1, CDH1, ESR1, MS4A2, IGF2BP2, DSG2, TNF, KRT16, CASK, CHEK1, NAIP, APTX, ATM, DAG1, MIF, KRIT1, KMT2A, SCARB1, DPCD, JAK2, PPARD, PIKFYVE, NBN, BCOR, ABCB1, IL1B, CHRNA4, NOS3, S100B, EGFR, RPGRIP1L, GSTP1, IL6, BST2, FTO, F7, CCND1, SLC2A2, ATF6, KCNE3, CST3, ZFYVE27, DUOXA2, DBH, DAO, MSTN, MMP9, MYOC, TIFA, ADRB2, PITX2, HLA-DRB1, DES, MMP2, NHS, CYP2D6, CTNNB1, NKX3-1, JAZF1, ETV6, CDHR1, NR2E3, PPARG, MAOA, CCR5, HRAS, MITF, MAPT, IMPDH1, CD247, TGFB3, TGFB1, CACNA1A, LITAF
Column: 1471-2105-13-156-S4.xlsx-PubMed_Queried_Diseases-Unnamed_18
Caption: Additional file 4Table S1  Click here for file

Genes (83): PRNP, LGALS3, SLC6A4, MT-ND3, CRB1, IFIH1, SURF1, TMPRSS3, MMP1, LMNA, IL6, NPPB, HSPB8, TRIM5, VEGFA, S100A8, RBP4, LTBP2, TGFB1, FBN1, USH1C, LAMP2, TNFSF13B, CXCR4, SERPINF1, MET, TGM5, THRB, DPP6, HBA1, SEC24D, FANCB, CTSK, CALCR, CDKN2A, ACADS, MSH2, CSRP3, IL1B, POLG, NECTIN2, DRD3, AKT1, TDP1, GSTT1, SRD5A2, TNF, GNE, CDH1, SHANK3, TULP1, ACE, CHEK1, NR1H3, IGF1, HRAS, RPE65, SUMO4, GSTP1, WDPCP, SORL1, COL8A1, CLDN1, PNPLA6, IL5, APP, ARX, IRGM, TBP, CDKN2B, TRAPPC2, FAS, LEP, F13A1, SCN1B, AKAP9, DNAH7, EDARADD, GALK1, APOE, BACH1, TFPI, CHEK2
Column: 1471-2105-13-156-S4.xlsx-PubMed_Queried_Diseases-Unnamed_19
Caption: Additional file 4Table S1  Click here for file

Genes (84): IL10, AGT, ACTC1, ACE, TMPRSS2, VEGFA, GJA1, RAF1, CDKN1B, GRM3, HLA-DRB1, STUB1, RETN, DES, F5, AR, INS, SLC30A8, BCHE, PTEN, KIT, HIF1A, MTHFR, AKT1, DCN, ENO2, VDR, ARHGEF38, PPARG, TYR, LRP1, HLA-C, TNF, APP, BSND, COL2A1, PRKDC, SPINK1, FGF14, FANCL, POMT1, CXCL8, MTMR2, MGAM, VPS33B, MBL2, PRPF8, CFHR3, AGER, KCNQ3, IFNG, ACTA2, EPHA2, BIRC5, TRAF6, SLC25A15, WAS, TXNDC2, IGF1, CD14, CDH1, OPA1, TRH, POMGNT1, IFNA1, PGR, TSC1, DRD3, NTRK1, KRAS, FGD4, PRKRA, AGTR1, NXNL1, RLBP1, MSLN, GUCY2D, PROCR, ZEB2, ABCB1, PPARGC1A, SLC4A1, BRCA1, BRAF
Column: 1471-2105-13-156-S4.xlsx-PubMed_Queried_Diseases-Unnamed_20
Caption: Additional file 4Table S1  Click here for file

Genes (79): BARD1, IFNG, CST6, TRPV4, HLA-DQA1, ACVR1, CALCA, RAB11A, REN, EGF, FOXP3, PON1, NOTCH4, SCO2, JAG2, MTR, CCND1, TTBK2, F12, DUX4, EGFR, DIO3, TNF, ABCB1, SLC29A3, NECTIN1, GABBR1, IGF1, SPR, HNF1A, MFRP, PDE6B, CDX2, IL6, CRYGB, CALCR, ERCC6, PRKAG2, C5, BGLAP, NOS3, TGFB1, PQBP1, PRPF8, CCL2, IL10, TLR2, ICAM1, MET, ATP1A2, STAT3, CFHR1, HCN4, OFD1, EDN1, HRAS, CXADR, IHH, PRSS1, ENG, MMP3, RLBP1, MBL2, HTR2A, UCP3, GSTT1, ADAMTS2, MMP9, FKRP, CYP46A1, CENPE, DST, SCN9A, GDF6, FANCA, USH1G, SREBF1, RAD51C, PCARE
Column: 1471-2105-13-156-S4.xlsx-PubMed_Queried_Diseases-Unnamed_21
Caption: Additional file 4Table S1  Click here for file

Genes (78): RPGR, INPP5E, PITX2, IGF2BP2, A2M, PRSS12, CERKL, PTEN, ITGB3, TPH2, SGCG, AGER, PLEKHA1, ADAMTS13, MET, ABO, USH1C, PIK3CA, FBN1, COL4A5, TP53BP1, COL3A1, IL31, TGFB1, GSK3B, ATP6V0A2, PTTG1, PON1, COL1A1, IL23R, B3GLCT, ZAP70, LTA, BSCL2, FMR1, TNFRSF1A, NOS3, VCL, MT-ND5, GSTT1, KCNJ12, GSN, KRT85, NINL, WASHC5, AKT1, KRAS, SERPINE1, TP63, CYP19A1, RNASEL, TNFRSF8, IL6, RETN, TNFRSF11A, GSTM1, PTS, APOE, NFE2L2, CXCR4, FOXE3, IFNG, SKI, PROM1, OPA1, FCER1A, TNF, ETFDH, NAT2, CD40LG, BEST1, HIF1A, PPARA, CDKN2A, NAMPT, RCAN1, TTR, BMP2
Column: 1471-2105-13-156-S4.xlsx-PubMed_Queried_Diseases-Unnamed_22
Caption: Additional file 4Table S1  Click here for file

Genes (79): NDRG1, SPINK1, MPO, IL1RN, TBX22, CST3, ESR2, HLA-DQB1, MAPK14, NOS3, CRP, PRPF3, SPG21, KCNQ4, CDKN2B, CFH, NOTCH1, SLC6A4, HGF, CDKN1B, TOR1B, CCL5, EPYC, HSD11B1, UBE3A, TNFSF11, MTHFR, MRE11, TSC2, CACNA1F, CA4, ATP2A2, GNB3, RPS19, ATP13A2, CABP4, COL7A1, CNBP, SACS, HLA-DRB1, CACNA1H, BIRC5, S100A7, MYBPC2, VEGFA, NKX2-5, PAX6, IL1B, DSC2, DNAH1, TGFB1, CDKN2A, BAG3, LEP, IL6, AR, MTOR, PKD1, AIRE, CDKN1A, NBN, STAT5B, TLR4, TUBA1A, ALPK1, VDR, CLCN5, CHMP2B, WNK1, BFSP2, CAV1, SNAP29, APOE, IL10, PROP1, CDK4, SLC2A1, MUC1, RELN
Column: 1471-2105-13-156-S4.xlsx-PubMed_Queried_Diseases-Unnamed_23
Caption: Additional file 4Table S1  Click here for file

Genes (78): GNAS, IL1B, FOXE1, COMT, IL12B, ITGA2, PRPH2, TSC2, BCL10, LPL, ABCA4, GANC, ENG, PSEN1, MAPT, PTGS2, CLN3, CFAP221, SCN5A, IL31, IL15, XRCC3, LAMP2, CERKL, SIL1, TP63, SOD2, IGF1, HLA-DQB1, CCND1, GJB4, BMP2, WNK1, VCAN, IFNG, TGFB1, IDE, DBNDD1, B3GLCT, SNCA, GAR1, HLA-DRB1, VEGFA, TLR2, TERT, L1CAM, HNF4A, HNF1A, MMP3, GSTM1, HLA-DQA1, COCH, AGER, MUC4, NFKBIA, LTA, MBNL1, SNX3, IL13, CA4, MCAM, NOS3, SLC6A4, PROZ, CXCL10, TPO, NFKB1, MAOA, MAF, TNF, GHRL, LAMA2, ATP7A, BRAF, MT-ND1, RAD50, CCL11, ITGAM
Column: 1471-2105-13-156-S4.xlsx-PubMed_Queried_Diseases-Unnamed_24
Caption: Additional file 4Table S1  Click here for file

Genes (83): MECP2, AFG3L2, CYP2C9, TXN, TTN, CEP152, DRD4, FAS, CD28, MTHFD1, NRAS, TMC1, PRPF3, IL18, TAB2, FSHR, PTEN, TERT, EFHC1, SLC27A4, CHST3, KERA, CELF1, HLA-DRB1, CRYBA4, GRIK2, MSH2, PRPH, NPHP4, CYP2D6, HLA-DQB1, IRS1, IL1B, INSIG2, IGF1R, ASPM, C4A, IL1RN, NRL, EDN1, HNF1A, IFNG, FKTN, GSTT1, KIR2DS1, SOST, ERCC1, ESR1, ACTA2, SLC6A4, FTL, F2, MYC, SFTPB, TET2, CDH1, KRT17, PRKCG, NINL, NME8, MTHFR, BTK, NOS3, IL1A, NFKB1, DKK1, GCK, BLID, PON1, SPTBN2, ADAMTS4, CYP1B1, ABCB1, AGT, THBD, XRCC1, TLR4, FCRL3, CDKN1A, BTD, TNF, APOE, SCN1B
Column: 1471-2105-13-156-S4.xlsx-PubMed_Queried_Diseases-Unnamed_25
Caption: Additional file 4Table S1  Click here for file

Genes (82): IGFBP3, ATN1, ATR, LTA, MTHFR, DCT, HMOX1, IL6, COL6A1, CD14, CDHR1, RPS6KA3, F2, INS, HNF1B, NPHP1, FKRP, APOE, PTEN, IL1RN, COL25A1, SCN4B, IL13, GSTM1, MDC1, BIRC5, MMP3, SPTAN1, LAMB2, CDKN1A, ADRB1, BCHE, WFS1, STAT6, NRL, AGT, NFKB1, POU3F4, CRB1, IYD, CBS, DRD1, HLA-DPB1, SETX, KIF1B, CTSD, ITGAV, ESR1, MAP3K7, CCR3, NIPAL3, CRX, COL11A1, CFTR, ENPP1, SELENON, AR, OXT, TF, APOH, LEPR, MYBPC1, LUM, PIK3CA, ALPL, SMAD4, TNC, MYL2, PHKA1, GFAP, HHIP, HTT, CYP1A1, XRCC1, OGG1, DNASE1, PSIP1, TLR4, TH, LHCGR, KLK5, CHRNB2
Column: 1471-2105-13-156-S4.xlsx-PubMed_Queried_Diseases-Unnamed_26
Caption: Additional file 4Table S1  Click here for file

Genes (77): COL1A2, RPGRIP1, LDB3, NTF4, DNAJA2, USH1G, IL4, TSLP, IRF5, GSTP1, TCF7L2, ABO, KCNJ10, PLOD2, STAT3, ICAM1, FANCG, TIMP1, TSHR, NEFH, AQP4, CYP2C19, CDKN2A, CTNNB1, NFKB1, GYPC, MME, FBN1, SIX3, DKK1, IL6, ATR, HOXD10, BDNF, FKTN, HTR1A, CTLA4, ERCC2, ACE, VEGFA, CFI, GABRG3, MALT1, FA2H, SMAD3, TGFB1, LRRK2, NIPBL, GJB2, GAN, APOA1, ADRB3, TRIM32, ERCC4, JPH2, PITX2, HTR2C, CXCL8, FOLH1, ALPL, ABCB1, MTHFR, IL1B, MBTPS2, GSTM1, TCAP, SOST, IFIH1, KRT14, FN1, SEC24B, MUC1, SLC16A4, KRT15, NPHP4, GABRA1, CDKN1A
Column: 1471-2105-13-156-S4.xlsx-PubMed_Queried_Diseases-Unnamed_27
Caption: Additional file 4Table S1  Click here for file

Genes (80): LEP, ALDH2, PIAS4, PLEC, FOXN1, IL18, TRADD, CCL3L1, MBL2, SLC2A1, NSMF, MT-ATP6, COL5A3, STAT3, MDM2, DKK1, MASP2, ATN1, VWF, CSPG4, FBLN5, MYL3, APP, NQO1, MMP9, PPARG, ITGB3, IL10, NFKB1, YARS1, TNNI3, ICAM1, COL1A2, UGT1A1, BCL2, CAMK2D, MFRP, FAAP24, HTR1D, PTPN22, LPL, APOE, ATP2A2, CTSK, HLA-DQB1, CYP46A1, RFC1, TCAP, COL4A5, IL1B, SMAD4, NCSTN, MTMR2, RNF19A, CYP11A1, SETX, BRCA2, AGT, ERCC1, TNF, PHF8, TPH1, PAX6, TNFAIP3, KIF21A, AMACR, MMP13, TP53, TRAPPC9, IL2, GSTP1, PLN, SLC25A15, FHIT, RNASE3, CNR1, CTLA4, KRT19, IL1RN, CPT2
Column: 1471-2105-13-156-S4.xlsx-PubMed_Queried_Diseases-Unnamed_28
Caption: Additional file 4Table S1  Click here for file

Genes (80): HIF1A, MMP9, VCP, PTH1R, BDNF, MBL2, FLNA, MAGI2, DPP4, HLA-DQB1, NMB, NAT1, CNTF, LARP7, CRB2, TRMU, MTHFR, SLC19A3, SETX, PRKAG2, PRKDC, SOX2, TRPV4, CDKN2A, CMA1, C1GALT1C1, BMP1, RBP4, FASLG, IGF1, FGF2, MGMT, PTPN22, HLA-DRB1, HLA-DQA1, GSTP1, MSMB, IGF1R, TYRP1, RDH12, CHD7, MECP2, ARX, GP1BA, AGT, PPARG, ABCA1, LOXL1, TNFRSF11A, ABCB1, LAMP2, TTN, GRIN2B, CHIT1, ERBB2, TLR3, PPP2R2B, TP53, PIK3CA, GJA1, APOE, MYOT, NECTIN4, SALL1, CLU, CACNA1C, CYBB, RUNX1T1, CRP, F5, TNF, CDC73, LMX1B, RPGRIP1, THRA, CSRP3, IL6, ACE2, SCN5A, AICDA
Column: 1471-2105-13-156-S4.xlsx-PubMed_Queried_Diseases-Unnamed_29
Caption: Additional file 4Table S1  Click here for file

Genes (79): ADRB2, PPARG, IL12B, KCNE1, ANG, TGFB1, IL6, SPTLC1, TFB1M, MTHFR, SLC39A13, NAT2, HTT, HFE, SERPINH1, CLRN1, EDN1, RAB3GAP1, USH1G, CRYBA4, APOB, AIPL1, EPS15, ZBTB32, BRCA2, MMP1, PDC, FIG4, BDNF, CYP1A1, BCL2, NOD2, MFRP, C1QTNF5, GABRB3, LEF1, POMT1, GABRA5, AMPD3, CNR1, RARA, TLR4, CTSD, CRP, CALHM1, NKX2-3, ADIPOR1, HIF1A, ACAN, DEFB1, TLR2, ADRB3, ATP1A2, EDNRA, BBS9, HNF1A, IL1B, PALB2, XRCC1, SLC1A2, HSPB1, SLC16A2, CDH1, AGTR1, GSTP1, ADAM12, LRP6, HLA-DRB1, VCL, DAG1, ACE2, IAPP, CDKN1A, MT-ND1, TP53, KCNQ1, PIK3CA, RNF207, FLG
Column: 1471-2105-13-156-S4.xlsx-PubMed_Queried_Diseases-Unnamed_30
Caption: Additional file 4Table S1  Click here for file

Genes (82): LEP, TNFRSF11B, RDH12, CCND1, AURKA, BAX, UGT1A1, SERPINF1, GLA, ADIPOQ, TLR4, ICAM1, MMP9, PECAM1, PROM1, SOD1, TSC1, NR3C1, NSD1, AGER, VWF, ADRB2, PTPN11, KRT16, PTGS2, IGHMBP2, PTH1R, PAX6, PLAT, GSK3B, ANK2, MDM2, IL7, CD46, TSC2, POLG, LRRK2, ALMS1, GC, AMH, LCE3B, JAK2, ATXN8, ADA, NRL, CDKN1A, FGFR1, CNGB3, F5, NFKB1, CSPG4, EDN1, RETN, TNFAIP3, PRODH, FLG, VDR, CETP, IRS1, SCN3B, BCL2, ARX, ZEB2, POU1F1, CPT2, BANF1, ACTA1, RAD50, MTHFR, TGFB1, TF, POU2F3, PRL, GATA3, NPHP3, ENPP1, MT-CO2, ADAMTS1, ABCG5, MT-ATP6, IL12B, STK11
Column: 1471-2105-13-156-S4.xlsx-PubMed_Queried_Diseases-Unnamed_31
Caption: Additional file 4Table S1  Click here for file

Genes (78): HLA-DQA1, CD151, TP53, CSTB, SLC12A6, PDE5A, PROM1, ACE, IL4, COL6A3, ATXN10, LPL, AHSG, COL17A1, CD40, CCND1, PTPN22, HMGCR, ATP13A2, ERCC2, NPPA, KDR, PON2, APOE, TIMP2, GSTP1, MEF2A, MINK1, NFKB1, IL6, TNF, WDR35, PDE6A, TCF4, CYP2C19, CDKN1B, BRAF, LIPH, BLK, CXCL8, BDNF, MMP2, VCP, KARS1, HMGA2, HLA-C, HSPE1, IL2, GRN, SOX2, PPARGC1A, SKI, SMPD1, F11, IGFBP1, SERPINA1, APOB, ESR1, AKT1, GRIN1, ELOVL4, ALOX5, ITGB1, TSC1, DKK2, SPP1, IL1A, XRCC1, BCL2, FAS, PDCD10, SLC17A3, ALMS1, STUB1, CTLA4, CLRN1, MAPT, IGF1
Column: 1471-2105-13-156-S4.xlsx-PubMed_Queried_Diseases-Unnamed_32
Caption: Additional file 4Table S1  Click here for file

Genes (81): KDR, VEGFA, MATN3, IL1A, SACS, NAT2, ADRA2C, PTGS2, ORAI1, ESR2, COL1A2, CYP2C19, TULP1, AR, RBM28, LEPR, MMP3, MME, NPHP3, GNAS, HNF4A, EPM2A, BLM, ACTG1, APOBEC3F, ERBB3, CD1D, ARMS2, FOXG1, TTPA, PMM1, CEP290, AGTR2, SCN2A, HMOX1, LCE3C, BIRC5, TP53, PON1, APOB, GHRL, POMP, KRAS, HPRT1, VPS35, SOD2, IL6, AKT1, ITGA2, IGFBP3, LCAT, CRP, PCNA, PHF6, CPT2, UBE3A, TNFSF10, DNM2, MBTPS2, MMP2, POMC, SCGB1A1, NOS3, DTNA, PKHD1, DERL1, COL11A1, TYMS, POLG, CCM2, CDX2, RPL34, FLT3, RBP4, FKRP, MMP7, PNPLA6, FANCM, CLEC16A, WFS1, HLA-DQA1
Column: 1471-2105-13-156-S4.xlsx-PubMed_Queried_Diseases-Unnamed_33
Caption: Additional file 4Table S1  Click here for file

Genes (79): CYP2C9, MTHFR, APOA4, TGFB2, FSHR, FBN1, SGCA, HTRA2, SCN4A, EDN1, LCT, RHO, TIMM8A, RFC1, RAD51, TCF4, FASLG, IGF1, ERCC2, CHAT, PKD2, NCOR2, POMC, DES, MYH7, NFKB1, MMP9, MOGS, TNFRSF1B, CYP3A5, CX3CR1, RETN, RP9, FOXG1, PDE6B, CCL21, FBLN5, AR, PSCA, CCT5, STAT3, COL1A1, IFNW1, TLR9, LHX8, MT-ATP6, PNPO, IDE, ABCC8, PTEN, ELANE, TGFB1, GSK3B, NCSTN, OPTC, SLC2A1, IL1A, TDP1, FCGR2A, IL21, NQO1, PON1, IRF1, HFE, KRT1, PRKCSH, CXCL8, IAPP, HLA-DRB1, PRX, MS4A1, MAPT, FAN1, PTPN2, SCNN1A, PPARG, TSC1, ARLN, GAD1
Column: 1471-2105-13-156-S4.xlsx-PubMed_Queried_Diseases-Unnamed_34
Caption: Additional file 4Table S1  Click here for file

Genes (78): RDH5, PLAG1, MDK, GSTP1, ALDH5A1, TSPY1, DISC1, MMP9, ITGA6, SGCB, NPHP4, LRSAM1, HLA-DQB1, ADGRV1, G6PD, FGF23, LPA, COMP, STAT3, PDX1, SOD2, GJA1, KCNA1, FGFR3, ICAM1, KCNQ3, CCND1, CDSN, PTGS2, CYP19A1, SQSTM1, CRYGA, BANK1, ARSJ, AFG3L2, IL15, MAOA, NAMPT, HLA-DRB1, MTHFR, TAF1, TCF4, APOA1, PIN1, USH2A, UGT1A1, CYBA, PTPN11, HFE, ESCO2, GJB6, ABL1, AGTR1, CLRN1, ABCA1, ATP1B1, BDNF, INSR, CXCR4, TRPV4, CAPN10, HLA-DQA1, SURF1, COL6A2, PON1, CDKN2A, RB1, EIF2AK2, CYP3A4, CDH1, BIRC5, PKD1, LRP6, NOS3, GSK3B, FCGR2A, IL12A, ICOS
Column: 1471-2105-13-156-S4.xlsx-PubMed_Queried_Diseases-Unnamed_35
Caption: Additional file 4Table S1  Click here for file

Genes (78): NCOA3, PITX3, PNPLA2, CYP2E1, FGF8, IL1B, OPTN, KCNJ10, ANKRD1, ESR1, PON1, BRAF, TERT, SLC22A5, IL4, RIN2, SCN9A, PTPN11, CCR5, HAMP, ANGPT2, IRF6, TGFB2, CD44, WNK1, LIG4, GLS, SPTLC2, CLN3, CHRNA4, LAMA5, PTPRN, JUP, CDKN1A, DICER1, ALOX5AP, NR4A1, SHH, UCP1, JAK2, CACNA1F, NPM1, SACS, CYP1A1, DRD1, RAF1, IL1RN, PRDM5, CYP17A1, PMS2, IL10, MDM2, SYNE2, MT-ND1, TNFSF4, CDKN1B, MMP9, DEFB4A, TNFRSF1B, LPP, FAS, SERPINE1, LIPC, MTHFR, NQO1, FSCN2, CALHM1, FTL, MKS1, HSPB1, F2, NAT2, HNF1B, PPARG, TULP1, DRD4, CYP19A1, ELP1
Column: 1471-2105-13-156-S4.xlsx-PubMed_Queried_Diseases-Unnamed_36
Caption: Additional file 4Table S1  Click here for file

Genes (78): ITGB3, ATR, SLC29A3, CYP11B2, COCH, EZH2, BRAF, NOS3, TGFB1, SPTLC1, PON1, HRAS, NPNT, ADAM33, RUNX2, NPHP4, FTO, CNGB3, FHIT, MSX2, ATM, TLR4, MELTF, BDNF, PPARGC1A, MMP9, HLA-DRB1, AKT1, SREBF2, COL4A1, MEFV, CFHR5, HLA-F, RP9, IL1A, BGN, DNAJA1, BCL2, HFE, IGFBP3, VIM, PAX5, FMR1, TNFRSF13B, TMIE, CDKN2A, NRXN1, PHGDH, MMP8, PUDP, TRIM21, STAT3, PRKCG, BIRC5, SAR1B, ALDH7A1, ICAM1, AGER, SOD2, ENPP1, FGGY, FHL1, DPP6, TTN, TMPRSS6, ZAP70, SIX6, GP1BA, RBP4, CXCR4, IL1RN, HTT, DISC1, TP63, LTA, GABBR1, PAX4, KL
Column: 1471-2105-13-156-S4.xlsx-PubMed_Queried_Diseases-Unnamed_37
Caption: Additional file 4Table S1  Click here for file

Genes (79): SMC1A, SNCA, KLHL1, OTX2, PDE6B, ITGA3, PON1, FGFR2, IL18, CST3, LINGO1, SCARB1, NOS3, NPC1L1, CDKN2A, BEST1, COMT, ABCA1, GAD1, IFNG, VEGFA, TECTA, MMP1, GABRB3, EPOR, CEP290, GSTM1, IL6, IL1A, PLEKHG4, PTPN11, TRPM1, ITPA, EPHX1, TOR1AIP2, TNFSF10, MT-ND6, CD40, CYP2C8, IDE, SERPINE1, MTHFR, PIN1, CXXC4, CYP1A2, LDLR, PARP1, MYC, TBX10, CETP, SLC22A4, ATP2A2, PTGS2, SGCD, RASSF1, GJA8, APP, TP53, ABCC8, SLC16A2, PAX9, MSH2, BCL2, CRP, TMEM67, FLG2, IQCB1, SPAG17, IL10, MT-ND1, ABCB1, CYP7A1, MYOC, LCT, SOS1, SSPN, PRPS1, NOS2, TGFB1
Column: 1471-2105-13-156-S4.xlsx-PubMed_Queried_Diseases-Unnamed_38
Caption: Additional file 4Table S1  Click here for file

Genes (75): TPMT, RPGRIP1L, HRAS, CYP1A1, GPD1L, COL4A5, EDNRB, MTHFR, SERPINA3, ETFDH, POU3F2, GSTM1, CCL2, WT1, SLC6A3, ZNF469, SH3TC2, AARS1, PTEN, MMP1, KCNQ1, MMP7, NBN, CXCL8, EXT1, SPAST, TERF2, FLG, AGT, TGFB1, IFNG, KRT6C, CYP3A4, ADIPOQ, DNM2, HLA-DQA1, HLA-DQB1, NOS3, FRG1, CHD8, STAT3, CLU, TOR2A, CD38, GTF2H4, KCNV2, MFRP, IL1B, MMP9, NPPB, APEX1, NAMPT, ERBB2, SNX3, NPPA, TF, OTX1, ABCB1, NOS2, LIM2, GFAP, MGAT5, LEPR, SLC4A11, SERPINB5, CFI, SLC19A2, EMD, IL6, ADGRV1, IL21, SLC16A2, FGF20, XRCC6, ABCG8
Column: 1471-2105-13-156-S4.xlsx-PubMed_Queried_Diseases-Unnamed_39
Caption: Additional file 4Table S1  Click here for file

Genes (77): UCP2, HYCC1, XRCC3, VEGFC, TNFRSF11B, TRAM1L1, ELAC2, TBX21, SOX9, HIF1A, IL1RN, ELP1, NPY, CX3CR1, KCNJ5, CADM1, POLH, TP53, IFT122, CRP, MMP3, PPP3CA, MIF, SOX2, GSTM1, AGTR1, PQBP1, MYO6, TGFB2, CYP1A1, GNAS, CDKN1A, APP, VCP, SMAD2, HBA2, NFKB1, AIPL1, NR3C1, IGF1, MFRP, CXCL8, DDX20, LMNA, ENPP1, RAMP1, NR2E1, DRD2, COL4A1, SLC6A8, GABRB2, GYS1, GJB3, SELENON, GSTT1, CD40LG, PTPN2, TNFRSF1B, IL10, MT-ND5, FSCN2, MMP2, APOA2, GLO1, ITPR1, MTHFR, VDR, NEUROD1, ACTN2, KCNC3, HLA-DQB1, COL3A1, STAT3, PON1, MTR, MYH7, ARX
Column: 1471-2105-13-156-S4.xlsx-PubMed_Queried_Diseases-Unnamed_40
Caption: Additional file 4Table S1  Click here for file

Genes (77): UBD, DPYD, MED12, IL18, PLIN1, CDKN2A, XRCC1, MMP3, IL2RA, EDNRA, NPM1, LEP, MTO1, SERPINE1, VWF, MUC1, TFRC, RAB3GAP1, RET, PDE5A, RPA1, LY6E, GSTT1, RD3, IL7R, TNFSF11, CYP3A4, FSCN2, AGT, TBX19, CHRNA7, CHAT, AKAP10, C4B, TGM1, TP53, KL, MMP9, LMNA, PROM1, PTHLH, SGCD, DGUOK, IFNG, VEGFA, HLA-B, IDO1, HNF1B, ADSL, CYP17A1, CXADR, ATXN3, TNF, TERT, NOS1, MMP13, NAT2, MLH1, TCN2, PCDH19, VPS29, F7, CCL2, ESR1, CXCL8, NGF, FGB, POMT2, TGFB1, SELPLG, MYOZ2, SLC25A22, FAS, ADRB3, ANGPTL4, ACE, LRAT
Column: 1471-2105-13-156-S4.xlsx-PubMed_Queried_Diseases-Unnamed_41
Caption: Additional file 4Table S1  Click here for file

Genes (78): MT-ND6, HTR2A, PPARA, SUMF1, IMPA2, PROM1, FSCN2, FGD1, ITGB3, BCL2, DRD5, RYR2, VDR, CAVIN1, IFNG, BCL2L1, TLR7, NFKB1, VAV3, CNBP, CGA, TSC2, BMP4, MALT1, LPL, VEGFA, NF1, CDSN, POU4F3, SBF2, WNT2, PCDH19, PHF6, HSPB8, IL1A, CLCN2, XRCC1, ASS1, MLANA, AQP4, TP53, PPM1D, TIMP3, BSCL2, CFTR, NIPAL4, AGT, CALCA, AKT1, LPA, CXCL2, DSG1, CRB1, IAPP, CDKN1A, PQBP1, TNNI1, TYMS, IL13, RTN4, SERPINA1, CD40LG, MMP9, TH, ACE, ABCB1, CDX2, SNCB, SOD2, TCF7L2, SLC26A3, KCNQ1, JAZF1, IGF1, VAC14, CTNNB1, BDH2, GALT
Column: 1471-2105-13-156-S4.xlsx-PubMed_Queried_Diseases-Unnamed_42
Caption: Additional file 4Table S1  Click here for file

Genes (76): PRKN, GLO1, APOB, KCNH2, CASP6, DCAF17, ESR1, TPH1, MPZL3, GSTT1, JAZF1, MST1, NOS1AP, FANCI, OGG1, MIF, ESR2, TNNT2, MC3R, GNAS, IL21, CPT2, SLC25A13, ITGA2B, IL1B, LIN28B, IDE, TRPV1, MET, CDKN2A, NTRK1, NFKB1, MSLN, GUCA1A, CACNA1C, ANP32A, GCKR, TGFB1, ACE, BCL2, MT-CO3, NKX2-5, LEF1, CKAP4, CXCR4, MT-ND1, NQO1, EGFR, LPA, MTM1, NXNL1, IL1RN, IL4, MFRP, MAP3K14, IGF1, SHBG, PDCD1, NDP, PRNP, TIMP2, FOXP3, NR1H2, FCGR3A, MPLKIP, VEGFA, POMGNT1, APOH, VPS13B, EP300, CYP17A1, SERPINA3, APEX1, IL6, TNF, CNTF
Column: 1471-2105-13-156-S4.xlsx-PubMed_Queried_Diseases-Unnamed_43
Caption: Additional file 4Table S1  Click here for file

Genes (78): APAF1, PYGL, ABCC8, BIRC5, GINS3, CREBBP, GHRL, HOXA1, DSC1, MPLKIP, CTSK, HLA-DQB1, CCL2, MYH11, MBD5, IL1A, CCN2, GNB3, HTR6, CNTN4, HRAS, MGMT, TTPA, GSK3B, NKX2-1, TLR4, ARNT2, ANKRD1, TTF2, FGFR2, APOE, SLC6A4, CD55, LMAN1, IGF1, PRNP, PDE6A, MYC, MMP2, SLC2A1, ERCC6, PPARG, MMP7, CYP2D6, ADA, CASR, RBM20, RGR, HNF1A, CLEC16A, RET, MANBA, IL21, BMP4, CYP7A1, PON1, IL6, HLA-B, FABP2, MSH6, PIN1, SERPINB5, TGM2, TPM2, AGT, TP53, NRCAM, MT-ATP6, TMEM70, PTEN, OCRL, SPP1, CALCA, HFE, PROS1, IL1RN, IL4, NGF
Column: 1471-2105-13-156-S4.xlsx-PubMed_Queried_Diseases-Unnamed_44
Caption: Additional file 4Table S1  Click here for file

Genes (77): INS, IGF1R, MRE11, ELANE, RGS2, UBE2D3, KCNJ10, FHIT, GATA1, GNAS, CFI, SOD2, SLC18A2, ALMS1, SERPINE1, PTGDR, SELPLG, FHL1, WT1, XRCC1, IGF1, LMNA, AIPL1, DTNBP1, UBQLN1, DCAF17, BAX, DHFR, CD44, CYP1A1, AGTR1, GSTP1, TBCK, FGF23, DIO2, TIMP2, PARD3, ADRB1, MYH1, SERPINA3, GC, STK11, RAB3GAP1, XPC, VCL, PHKG2, APOA5, MMP27, NECTIN2, DUOX1, EGFR, CDKAL1, PHEX, MT-ND5, MYOC, NEFL, CNR2, AR, GBA1, HNF1B, TCF4, TP53, ESR1, TPM3, GABARAP, AGT, BRCA1, H2AX, YY1, ADRB2, MT-ATP8, MYL2, NKPD1, DCLRE1C, F2, FCGR3B, OVOL2
Column: 1471-2105-13-156-S4.xlsx-PubMed_Queried_Diseases-Unnamed_45
Caption: Additional file 4Table S1  Click here for file

Genes (79): TGFBR1, HADH, SERPINE1, KRAS, MYH6, CDKN1A, ADIPOQ, MBL2, KCNQ1, NOD2, ADAMTSL4, EDN1, ADORA2A, HLA-A, CTNNB1, PARP1, SMOC1, XRCC3, CAV1, CNGB3, FXN, TYMP, SLC9A6, TGM3, TUFM, EXT2, PRDX3, MET, TGFB1, PVR, CHRNA2, NLRP3, ACE, IL2RA, HSPB2, ERBB4, FCGR2B, SGCD, WDR11, HSD11B1, ABCC8, GAB2, VEGFA, MLH1, ATP7B, ERCC2, MMP2, BCL2L11, CHRNA7, UBQLN1, NAMPT, FOXP3, CYP2C19, CHEK2, MTHFR, GRIA2, IL18, MED25, ZNF385B, GATA1, TTYH2, CYP4V2, ARHGDIB, RETN, COMT, MT-ND4, RAD51, CCND1, MUC2, AGT, TOPORS, TNF, PROM1, CLU, GSTM1, FANCD2, INSR, MMP1, FMR1
Column: 1471-2105-13-156-S4.xlsx-PubMed_Queried_Diseases-Unnamed_46
Caption: Additional file 4Table S1  Click here for file

Genes (77): ERCC1, PPARG, HIF1A, CYP11B1, HSPA5, CISD2, NLGN1, RAD51, RAB27A, CHRNA7, IRF1, GTF2IRD1, PMS2, LTA, MT-ND5, HFE, HLA-A, SLC16A2, RUNX1, TNFRSF11B, CTAG1B, JUN, CNR1, DOCK8, MTRR, G6PC2, PCDH19, CASP8, SLC26A4, MTNR1B, ASL, FOXP3, LRPAP1, UTRN, IRF4, TLR2, WRN, VEGFA, CLCN7, ITGB1, PPP3CC, TCAP, TNF, MECP2, LDLR, PYY, CTLA4, TBP, LEP, MIF, SOD1, CCL2, GHRL, TP73, CAV1, ROR2, CFHR4, FABP2, MT-CO3, VWF, CANX, AR, DNM1L, FAM241A, SELP, PRPF3, TH, AHSG, CHGB, CR1, BEST1, VPS26A, VAV2, MSR1, BCL2, IL4, CLCN4
Column: 1471-2105-13-156-S4.xlsx-PubMed_Queried_Diseases-Unnamed_47
Caption: Additional file 4Table S1  Click here for file

Genes (76): OGG1, NKX2-1, CCDC6, MDC1, PPARG, PON3, MMP9, PRDX5, PPARGC1A, F5, MTHFD1, APOC3, STAT3, MYC, CDKL5, ATL2, ESR1, CTLA4, CDKN2B, LRAT, TTPA, GHRL, MYH6, COL1A1, HBG2, LPL, UBE2E1, CTNNB1, THRA, LTA, VHL, PMS1, KIF20A, TPP1, BIRC3, RYR2, CACNA1E, BSCL2, MT-ND2, KIT, ITGA2B, HLA-B, ABCC8, VIP, MAPK1, MAPK14, CCNT1, SAA1, HSD11B2, JAK2, KDM5C, IL12B, SLC9B2, SACS, CYP11B2, AHSG, PYY, SERPINA1, HAMP, LTBP2, VDR, ATXN1, NCSTN, TGM5, SNAP25, IL4, NOS3, AGER, IFNGR1, ABCG2, AKT1, STX17, MYO15A, HTR2A, ADAM10, IL1R1
Column: 1471-2105-13-156-S4.xlsx-PubMed_Queried_Diseases-Unnamed_48
Caption: Additional file 4Table S1  Click here for file

Genes (75): ABCB1, SNRNP200, CD40, XRCC3, CXCR4, FGF14, KIT, SCN5A, TSPAN8, TPH1, COL9A1, CLCN1, CD44, CRYAB, HLA-B, DICER1, FGF2, NFKB1, BIRC5, ESPN, GYPB, TGFBI, SURF1, ZGRF1, RAB7A, ADRB2, MT-ATP6, F13A1, MC4R, TGFB1, DRD2, UCP2, TTN, VWF, FMR1, IRS1, AGTR1, F2, FAS, FLNA, TFAM, PSORS1C1, IL10, LIPC, S100B, EDN1, TYMS, ERCC2, PRDM1, GATA4, KLK6, DNAJC19, ZNF804A, KRTAP5-1, MUC5AC, IL6, HNF1B, CASP8, COL1A2, CASK, TRAF1, ARSA, CLU, LTA, NOD2, IGF1, IL2, MTHFD1, NOS1, APC, BRCA1, XPA, FLNB, GAMT, NAB1
Column: 1471-2105-13-156-S4.xlsx-PubMed_Queried_Diseases-Unnamed_49
Caption: Additional file 4Table S1  Click here for file

Genes (74): DHCR7, HTR2C, ADGRV1, SLC6A8, SCN2B, LTA, CETP, ABCB1, MGMT, HJV, IL1RN, PLA2G7, NFKB1, RASSF1, TIMM9, CDKN2A, TUBB, ASMT, KRT9, PRF1, UBE2T, CAPN10, SPINK5, PPARG, HIF1A, FHIT, SLC25A4, KRAS, FBLN1, CNGA1, MMP13, OCLN, CYP2D6, RBM28, ABCG2, IGF1, COL2A1, FPGS, PRDX2, NEFL, SOD2, FBN1, MYC, NOS2, CBS, TPMT, SLC6A4, MCUB, OPN1LW, DEFB4A, SLC19A2, TNFSF13B, TARDBP, PRNP, GDF5, KIFAP3, IL10, NR3C1, SMARCA4, BAX, RELA, SOD1, IL1B, SNRNP70, LGALS1, CXCL8, PDE4B, ESR1, MTMR6, TNFRSF1B, ICAM1, HLA-DRA, NOTCH1, REL
Column: 1471-2105-13-156-S4.xlsx-PubMed_Queried_Diseases-Unnamed_50
Caption: Additional file 4Table S1  Click here for file

Genes (77): CHD7, IL1B, PPARG, DLAT, GPM6B, TRAF3, NR3C1, ADH1B, PSENEN, F9, SMARCAL1, MYOC, PLTP, CXCR4, LRIT3, NCAM1, PTPN11, CRYAB, IL6, COL11A2, NFKB1, APP, ZEB2, TNNT2, SOX10, HLA-B, BSG, ALG12, MTRR, VLDLR, SLCO3A1, HMGA2, MYOZ1, CDH1, FGFR2, PAWR, IL23A, S100P, HSPB8, ADIPOR2, CRP, SBF1, CDKN1A, ITGAV, CYP2B6, PPT1, CHEK2, RDH5, NAMPT, VEGFA, LDLR, IGF1, VCAM1, ATP10A, ESR2, TOPORS, TNF, ADAMTS9, CIITA, AR, WRN, GZMB, FCRL3, GJB3, TERT, CYP3A5, ERCC3, IL17A, PROM1, APOE, ZBTB16, AGTR1, NQO1, MSH2, FGA, ORMDL3, S100B
Column: 1471-2105-13-156-S4.xlsx-PubMed_Queried_Diseases-Unnamed_51
Caption: Additional file 4Table S1  Click here for file

Genes (74): KLC1, TIMP3, BAX, GH1, SLC12A3, TP73, CYP1A1, CST3, FABP4, MAPK1, PSEN1, CANX, RPGR, HTR2A, LEPR, KDR, CACNA1C, KCNA1, ZDHHC8, MGMT, KRT24, VDR, HAMP, QPCT, MBP, IL1RN, CDX2, IL19, CTLA4, ATP6V1B1, ELN, FOXL2, AGTR1, NGF, ITGA7, IRF6, RDH5, APP, TGFB1, TERT, FOXP3, EYA4, TMEM240, NHERF1, UBE2D3, KLK2, TNFSF13, NTRK1, POSTN, NRG1, CYP1B1, PTGS2, TIMM10, PRNP, ICAM1, CDKN1A, ELOVL4, CD28, HIF1A, CDKN2A, PPARGC1A, SLC1A3, MTR, IL33, INS, MMP1, NFKB1, PLK1, TP53, LTA, IL1B, ERCC2, SOX6, FHL2
Column: 1471-2105-13-156-S4.xlsx-PubMed_Queried_Diseases-Unnamed_52
Caption: Additional file 4Table S1  Click here for file

Genes (74): PTGER4, ALX4, PRKCB, FST, SLC4A4, IL17A, NEDD4L, INS, CDK5, RGR, NT5E, MTMR1, UCP2, EIF2AK3, TFAP2E, CASP3, HSPG2, ANKRD1, PCNA, LIPE, SCN1A, KCNA5, NPPB, CCL2, PLA2G4A, IGFBP3, MT-CO2, DCC, GSTT1, FGFR2, XRCC5, NCOA4, TIMP2, SOX10, TIRAP, ERCC1, FABP2, ADSL, TLR4, FMR1, MDM2, PTGS2, CAT, LHFPL5, HMGB1, IKBKG, DUOXA1, NOS3, RAD9A, LDB3, ABCB1, CTSK, UQCC1, IL1A, EPHX1, OCA2, SLC16A12, CNGB1, FCGR3A, KRT2, MBNL1, GSTP1, SLC40A1, MT-ND3, TNFSF10, KIR2DL2, RTN1, MAOB, MMP20, TGFB1, BMP4, CHRNA5, ADRB2, CDKN1B
Column: 1471-2105-13-156-S4.xlsx-PubMed_Queried_Diseases-Unnamed_53
Caption: Additional file 4Table S1  Click here for file

Genes (74): NAAA, LRTOMT, MMP12, IL2, PCARE, APBA2, MUC5AC, COQ9, PLAU, ATXN7, TARDBP, KCND2, PTPRJ, CUL4B, IL1RN, SOD1, SCO2, HMOX1, NAB2, EGFR, MTHFR, HFE, WNT9B, JUN, NPY, ALMS1, MBL2, MLH3, LTBP4, GTF2H4, MTNR1B, ERCC6, TFEB, PDYN, GNB3, TGFB1, PALB2, ERBB2, FAS, BDKRB2, HNRNPAB, ABCC6, BCL2, IKZF1, WT1, OGG1, FABP2, STAT3, GCDH, IL12B, TP53, CTNNB1, THBD, CLEC4M, C3, ADIPOQ, FOXP3, PTH1R, KIR2DL1, CD1D, ICAM1, LPL, GH1, APOE, MED17, CDKN1B, MUC16, SUMF1, CHRNB2, FANCF, MDM2, MFRP, KCND3, USP53
Column: 1471-2105-13-156-S4.xlsx-PubMed_Queried_Diseases-Unnamed_54
Caption: Additional file 4Table S1  Click here for file

Genes (74): BRMS1, IGF1, BAG3, GSK3B, HFE, JAZF1, FAS, TREX1, TMED10, CXCL8, RAB3GAP1, FLT3, CASR, PLP1, SPARC, IGF2, BCL2, KIR2DL2, TNF, IKZF4, KCNN3, GUCY2D, SLC11A1, CCL2, CCR5, XRCC1, DDC, PRL, RXFP2, CYP2C9, TH, NPTX2, GUCA1B, TYMS, F3, APOBEC3C, TGFBR2, CD36, EDN1, GHRL, MYO1A, CXCL10, GSTT1, WNT3A, HAX1, SNRNP200, SPP1, PTGFR, SCO2, SIRT1, HLA-DRB3, HRAS, TRPA1, CASP8, MYL3, SREBF1, AP1S1, ACHE, HES1, SPG11, ATM, MTMR3, CTNNB1, CALM3, RECQL4, CHRM5, OGG1, AHSP, FH, IL13, GDNF, IL9, HCFC1, MAD2L1
Column: 1471-2105-13-156-S4.xlsx-PubMed_Queried_Diseases-Unnamed_55
Caption: Additional file 4Table S1  Click here for file

Genes (74): PRKN, APOB, KLF6, IDH1, FAS, PKLR, TNFRSF1A, MBL2, ETFB, ADAMTS17, RCN1, ATCAY, MTTP, S100A4, CELF1, SLC6A4, FOXL2, ESR1, ELN, TIMP4, SLC25A22, ITGB3, ETNPPL, MMP9, TNFRSF14, NIPBL, STAT4, SIL1, AQP1, TF, ATP2A1, TCN2, CBL, PTP4A3, TNFSF11, CCR5, FCGR2A, HCN2, GHR, GRK4, CCR3, PIK3CA, CAT, SAA1, KAT5, BMPR1A, WNT5A, POLG, TAF1, HAVCR1, COMT, GHRL, IFIH1, NOTCH2, IL23R, IL1B, BIRC3, IL21, CNGB1, ATXN2, HTR1B, EDN1, CCS, MPO, CDKN1B, SAG, FAAH, PTGS2, ATXN1, ATL3, EGFR, SOD2, FGF3, PALB2
Column: 1471-2105-13-156-S4.xlsx-PubMed_Queried_Diseases-Unnamed_56
Caption: Additional file 4Table S1  Click here for file

Genes (74): GSTO1, SSTR5, CTNS, TCF7L2, CTLA4, XRCC3, CRYAB, SAMHD1, OGT, TAP1, TBP, FLNC, PNPLA3, ELOVL4, TNF, GSTP1, INHBA, CXCL8, MTRFR, NUP98, CRP, MMP10, TSPAN8, IL2, LAMP2, CCR5, FOXC1, APOC1, IL1RN, NOS3, MMP2, SCN1A, MAPK3, CLCNKB, EMD, KCNH7, IL10, HES1, IL6, HSPB1, HLA-DRB4, PPARG, HLA-G, USP14, LRP6, CSF2, SERPINI1, ABCB1, MYO9B, HTR2A, GJB2, AXIN2, MTHFR, CHD8, PON1, FGG, LCORL, FTSJ1, F2, EMP2, ATM, CYP27B1, CACNA1F, WNK4, KRT15, PPIA, MECP2, DIO1, CLEC11A, THADA, HP, PPP1R1B, CD14, CCND1
Column: 1471-2105-13-156-S4.xlsx-PubMed_Queried_Diseases-Unnamed_57
Caption: Additional file 4Table S1  Click here for file

Paper: PMC3472228 (part 2 of 3)
